Paper: PMC13565159
Gene lists read by software from the paper's tables and supplementary files (Rummagene). Names were converted to human gene symbols, whatever the organism studied; row order is not kept.

Column: v1.xml-Table_2-Antibody
Genes (5): CD4, CD68, CD8A, SMN1, TFRC
